Paper: PMC10752761
Gene lists read by software from the paper's tables and supplementary files (Rummagene). Names were converted to human gene symbols, whatever the organism studied; row order is not kept.

Column: scdxxbyxb-54-6-1065.nxml--Target_and_reference
Genes (5): CCL2 FOXA1 HSPA9 SMAD3 SMAD7
